Source: Rummagene, which extracts columns of genes from supplementary tables. Genes are given as human symbols even where the study used another organism, and not in the table's order.

Genes (391): A1BG AARS1 ABCA12 ABCA4 ABCC1 ABCG8 ABHD2 ACE2 ACSL5 ACTR3B ACVR1B ADAM8 ADARB2 ADGRD1 ADGRE2 ADH1A ADM AGER AGTR1 AKTIP ALDH6A1 ALOX12 ANAPC15 ANO5 ANXA2 APOBEC3F ARAP2 ARID5B ARL4C ATP2C2 ATP4A ATRNL1 B2M B3GALT2 B4GALT1 BCHE BCL6 BEND7 BTBD3 BZW1 C5orf15 C5orf46 CAMK2D CASP10 CCDC141 CCDC24 CCHCR1 CCL20 CCL22 CCNJ CCNL1 CCR1 CD14 CD74 CDH1 CDK18 CDK5RAP2 CELF1 CFTR CHD6 CHD7 CKLF CLCN4 CLCNKA CLDN3 CLEC6A CLK1 CMTM7 CNRIP1 COL5A3 COLQ COMMD3 COQ2 COTL1 CRABP1 CRHBP CRIM1 CS CT55 CUEDC1 CXCL13 CXCL9 CYB5R1 DACH2 DHODH DHRS2 DHRS7 DISC1 DKKL1 DNASE1L3 DNTT DPP4 DPYSL5 EBF1 EFNB2 EGLN1 EIF2AK4 EIF4E ENO3 ENOX1 ENTPD4 EP300 EPB41L3 EPPIN EVC2 EXOSC6 F2RL1 FAF1 FBP1 FBRS FCER1G FGF23 FIBIN FIS1 FKRP FLOT1 FLT1 FNBP1L FOXA3 FSTL3 GAST GATA3 GATA6 GEMIN2 GGCT GHR GKN1 GLRB GLRX GNG11 GNPDA1 GOT1L1 GPR107 GPR12 GPR146 GRHL3 GSDMC GTF2A1 H1-2 H2AC7 HLA-G HLX HMGXB4 HMMR HNRNPC HNRNPR HOXA5 HOXB8 HP HPGD HSPA2 ID3 IFI16 IFITM1 IFNAR1 IFT25 IFT81 IGFBP5 IL12A IRF7 ISOC2 ITM2B ITPRID2 JPT1 KCNK17 KHSRP KIF13B KIT KLHL14 KLKB1 KPNB1 KREMEN1 KRT5 KRT7 KRTAP13-2 LAPTM4A LAT LCP2 LEPR LIMK2 LIPG LPA LPCAT1 LTF LY75 LYAR LYLDT1 LYZ MAB21L3 MAF MAL MAN2A1 MAP2K3 MAP3K1 MAP3K19 MAP7D3 MAPK12 MBNL3 MED13 MELK MERTK MGST3 MIA MICAL2 MICU1 MMP23B MMP8 MOGAT2 MPL MRPL32 MRPL41 MRPL45 MSMO1 MTIF2 MTMR9 MYH10 MYL3 MYO1F MZF1 NAALADL2 NAE1 NALCN NCBP3 NCDN NDC80 NDFIP1 NDRG1 NDUFC1 NDUFS6 NECTIN2 NELFE NEUROD6 NF1 NFIA NLRP2 NOC2L NPY NR1I3 NR3C2 NR4A3 NR5A2 NR6A1 NREP NTF4 NTN4 NUDT22 NUP155 NUP37 NUPR1 NUSAP1 NYX OBSCN OPRD1 OR2L2 OR52I1 OR5K2 OSBPL8 OSCP1 PCBD1 PCDH7 PCDH9 PCGF3 PDE4B PDE6B PDGFRA PDHA2 PDLIM7 PEX5 PFDN5 PGA3 PGRMC1 PHPT1 PIGA PIN4 PLCL1 PLD4 PLPP6 POSTN POU3F3 POU4F1 PPARGC1A PPBP PPL PPP1R12C PPP2R1A PRKACA PRKACB PRKCD PRL PSMA2 PSMC4 PSME2 PSPC1 PTAFR PTCH1 PTGFRN PTPN3 R3HCC1L RAB31 RAB5B RAC2 RB1 RC3H2 REEP3 REN RFX2 RGMB RING1 RIPK3 RNF111 RNF19B RPA3 RPL10 RPL39 RRAS2 RSF1 RTN1 SAMHD1 SCD SCG2 SCGN SCN1A SCRN1 SERPINA3 SERPING1 SKOR1 SLC10A2 SLC12A2 SLC18A2 SLC25A47 SLC26A6 SLC35B1 SLC39A9 SLC7A5 SNRPG SNX12 SP6 SP8 SPINT2 SPRR1B SPTBN2 SRPK3 SS18 STAT3 STC1 STEAP3 STK11 SUCNR1 SULF1 SYPL1 TACR1 TAOK3 TAX1BP3 TCEA1 TDRD7 TEX47 TFRC TICAM2 TIMM17B TMEM178A TMEM63A TMUB2 TOLLIP TOMM5 TP53INP2 TPCN2 TPH1 TRIM8 TRIR TRPM6 TSC22D1 TWF1 TYMP UBXN1 UCHL1 UNC13D VAMP8 VCP VEGFB VPS37B VSIR VWA1 WBP1L WDFY3 WDHD1 WNT2B ZFAND3 ZFP91 ZFX ZIC5 ZNF366
Column: EMS117977-supplement-Supplementary_Data2.xlsx-6235_preselected_GeneSets-Unnamed_262
Caption: run the final BubbleMap analysis, we used a total of 24 selected gene sets (**Supplementary Data 2**)

Genes (389): AAAS ABCB11 ABCC8 ABHD15 ACAT2 ACR ACTB ADARB2 ADGRG4 ADH6 ADRM1 ALDOA ALOX12 ALOX15 AMFR AMPD2 ANK2 ANO3 ANXA5 AQP9 ARHGAP10 ARNT2 ARRB2 ATP6V0C AVPR2 AZU1 B3GALT2 BAK1 BAZ2A BCL10 BCR BGN BIVM BLM BLOC1S6 C12orf57 C1QBP C6orf89 CADM1 CALD1 CALR CASP3 CASP8 CASQ2 CAV1 CBX3 CCDC17 CCR4 CD209 CD27 CD52 CD8B2 CDK19 CEBPB CELF2 CENPO CGNL1 CGREF1 CHPT1 CHRNA1 CLCA1 CLCN4 CLN5 CLN8 CMAS CNOT1 CNTROB COL6A6 COLEC11 COX7C CPEB2 CPM CPT1A CPTP CRH CRHR1 CSGALNACT1 CTR9 CTTN CUEDC1 CUTC CYB5R1 DAG1 DCUN1D4 DDO DHRS1 DHRS12 DLX1 DNAH9 DNASE1L3 DNMT3L DOCK9 DPEP2 DRAM1 DRG1 DSG1 DST DUSP6 DVL3 DYM DYSF EFEMP1 EGLN2 EHD4 EIF4A2 EMG1 EMX2 EN2 EPN1 EPX ERLN FAM111A FAM89A FANCC FASN FCGR2A FGD4 FIS1 FNBP1 FOSB FOXRED1 FUBP1 FXR2 FZD5 FZR1 GALR3 GAS6 GCH1 GNG12 GOLT1B GPR85 GPX7 GRM4 GSE1 GTF3C1 HELQ HEXIM1 HLA-DQA1 HLA-DQA2 HLA-DQB2 HLA-DRB1 HOMER1 HOXA10 HOXC13 HS3ST3A1 HSD3B7 HSPA1B HSPA2 HSPH1 HTRA2 ICAM1 IFIH1 IFITM3 IFNE IKBKG IL13RA1 IL22 IL6ST INS INSM1 IRF1 IRF4 IRS2 ISG15 ISL1 ITFG2 ITGA1 ITGA5 ITGA8 ITGA9 ITIH3 JUNB KCNN3 KDM2B KIAA1549L KLF9 KLK1 KRT81 KYNU L3MBTL2 LARP4 LDHB LEP LHX1 LIG4 LIME1 LPAR3 LRRK2 LSM7 MAGEC1 MAOB MAP2K3 MAP4K4 MBNL2 MDP1 MED16 MEPCE MEX3B MINK1 MKKS MKNK2 MMP2 MMP23B MPP3 MRPS18C MRPS27 MSH6 MSMO1 MT1B MT3 MTDH MTMR9 MXRA8 MYADM MYBPH MYC MYO18A MYO1E NECAB1 NECAP2 NEK6 NET1 NFATC4 NIPBL NKAIN4 NLRP3 NNMT NPNT NR1H4 NR3C1 NRP1 NXN OGN OR2A42 OR2K2 OR6B2 OSR1 OSR2 OXCT1 P2RX5 PAMR1 PAPLN PARG PARP1 PAX6 PCBP2 PCGF3 PDE3B PDPK1 PEA15 PEX26 PEX7 PHC2 PHF8 PIK3R1 PKM PKN2 PLAA PLCG2 PLEKHS1 PNKD PNOC PODNL1 POLE2 POLE3 POLR2C PPP1R12A PPP1R9B PPP2R5B PPP3R1 PRDM1 PRDM12 PRDX1 PREX1 PRR7 PRSS2 PSD3 PSMB5 PSMD2 PSPN PTCH1 PYM1 RAB20 RAB8B RAD9A RADIL RALA RBM47 RBP1 RBP3 RCN1 RECK RGS18 RGS19 RIMOC1 RMND1 RNF128 RNF40 RNF44 RPL28 RPL5 RPS27 RSL24D1 SACS SATB2 SCN1B SCN2A SH3BGRL SHOX2 SLA2 SLC11A2 SLC16A14 SLC24A2 SLC25A20 SLC25A39 SLC34A1 SLC35D2 SLC46A1 SLC8B1 SMAD7 SMAP2 SMN1 SNAP91 SNRPB SNUPN SNX6 SOD1 SOD2 SOX17 SP6 SRC SSBP2 SSX2IP STUB1 STX2 STX3 SULF1 SYNJ2BP SYT1 SYT11 SZRD1 TADA3 TAF7L TAOK1 TBL1XR1 TBL1Y TEX47 TGIF1 THTPA TIPE2 TJP2 TK1 TMC6 TMEM45A TMOD3 TMPO TNFRSF10D TNPO3 TOMM5 TOP2B TOPORS TPX2 TREX1 TRIM8 TRPC4AP TSLP TSPAN33 TTLL7 TTYH1 TUBB2A UBE2J2 UPF3A UQCRQ VDR VGF VHL VMA12 VPS26A WASHC4 WBP1L WDR18 WDR75 WSB1 ZBTB16 ZBTB43 ZBTB48 ZNF281 ZNF771 ZRANB1
Column: EMS117977-supplement-Supplementary_Data2.xlsx-6235_preselected_GeneSets-Unnamed_263
Caption: run the final BubbleMap analysis, we used a total of 24 selected gene sets (**Supplementary Data 2**)

Genes (391): ABAT ABCA13 ABI1 ACSL5 ACSL6 ADA ADAMTS3 ADAMTS9 ADCY1 ADCY6 AKAP1 AKR1C3 ALAD ANK3 ANKH ANXA1 ANXA5 AP2M1 AP4M1 APOA4 APOBEC2 AQP10 AR ARL4D ARX ATP2B4 ATP5MJ ATP9B BACE1 BAMBI BDKRB1 BMP2 BMPER BOLA3 BST2 BUB1 C11orf87 C1QBP C1QTNF12 C1orf21 CABP4 CACNA1G CADPS CAMTA1 CAPN2 CCDC50 CCL13 CCR2 CCR7 CD160 CD3D CDK1 CDK2AP1 CDK6 CEBPA CEBPB CENPU CHD2 CHD4 CHD6 CHRM3 CHRNA3 CHST14 CILK1 CKS2 CLCN3 CLTC CNOT12 CNTNAP2 COL5A1 CPEB3 CPEB4 CRACR2B CREB3 CRH CTNNB1 CTNND1 CTSB CYTH2 DAAM1 DDX6 DECR1 DEFB131A DEPDC5 DHH DIABLO DIP2B DMD DNMT3A DOCK8 DPCD DSCAM EGLN3 EIF1 ELL2 ELOVL6 ENO2 EPCAM ERBB2 ERBB3 ESR1 FABP4 FBL FER FERMT2 FGR FJX1 FKBP7 FLT3 FOXH1 FOXJ2 FUCA1 GABRB3 GABRP GAD2 GADD45G GALNT13 GASK1B GEMIN2 GLDN GPR18 GRHL1 GRHL3 GRHPR GRWD1 GSTA5 H2BC21 H3C12 HADHA HAPLN1 HCK HCRTR1 HDAC2 HID1 HLA-G HMGA2 HNRNPA1 HSD3B7 HSPH1 ICAM3 ICMT ID1 ID3 ID4 IFNA4 IFNA6 IFNA7 IFNAR2 IGSF21 IL2RG IL31RA IL4 INPP4B INPP5A INPP5K INS IRGM ITGB2 JAK1 JMJD1C KCNB1 KIRREL1 KLKB1 KNSTRN KRT1 LAMA4 LCA5 LCP2 LDLRAD3 LETMD1 LHFPL1 LPCAT1 LSM5 LSS LTB LYNX1 MAP1A MAP3K20 MARCO MCCC1 MCF2L MEPCE MEX3B MFSD6 MIS18A MKI67 MLH1 MMD MMP15 MMP2 MOB1B MPO MRPL15 MRPL45 MRPS22 MRPS23 MSI1 MTMR6 MTSS1 MYADM MYO5A MYRF N4BP2L2 NABP2 NAIP NCDN NDUFA1 NDUFAF2 NDUFB6 NDUFB8 NDUFS4 NEDD4 NEDD4L NF1 NFAT5 NFIA NFKB1 NGFR NID2 NKAP NMU NNT NOP10 NOX1 NOX3 NPNT NR1D1 NR3C1 NRG1 NRGN NTSR1 NUCB2 NUP93 NXT2 NYNRIN OMD OPRD1 OR2T27 OR7A17 OSM P2RX7 PAG1 PAICS PATJ PAWR PAXIP1 PDE7A PDGFC PDPK1 PECAM1 PER2 PFKM PHLDA2 PKN1 PLP1 PLXNA1 PMEPA1 POFUT1 PON3 PPP1R9A PPP1R9B PRCP PRDX3 PRIM1 PRIMA1 PRKACB PRKAR1A PRKD1 PRRX1 PRXL2A PSD3 PSME3 PTGDR PTGDS PTGER1 PTGES3 PTN PYCR1 QRICH1 RAB27A RACK1 RAP1B RAPGEF1 RARA RARRES2 RDH11 RHOH RIPK1 ROM1 RPL23 RPS15A RPS25 RPS27A RRBP1 RSKR RXFP2 SAMD4A SCN2A SCOC SELP SEMA6D SERPINA1 SERPINB1 SH2D4A SH3BP1 SH3TC2 SIRT3 SKP1 SLAIN1 SLBP SLC18A1 SLC1A3 SLC25A11 SLC25A43 SLC35D1 SLC39A4 SLC6A9 SLC8A1 SLC8B1 SMAD7 SMN2 SMPD3 SNAP25 SNX30 SOCS2 SON SOX10 SOX4 SP1 SP6 SPARC SPEG SPINT2 SPPL2B SPTBN5 SPTSSA SRRT STAB2 STAMBP STAT1 STK17B STRBP STX3 SUCLG1 SUMO1 SYNJ1 TEAD1 TEX19 TGFB1 TGFB1I1 TGIF1 TGM1 TIMCC TIMM17A TINAG TLR4 TMED2 TMEM132A TMEM208 TMEM59 TMEM69 TMEM97 TMOD1 TNFRSF12A TNFRSF17 TNS2 TRAF2 TRH TRIM21 TSPOAP1 TTC21A UBE2K UBE2W UBL3 UBR1 VPS16 VTN VXN WDTC1 WWC3 XAB2 XRCC4 ZBED1 ZBTB18 ZBTB41 ZCCHC2 ZNF280B ZNF394 ZNF511 ZNF814 ZPR1
Column: EMS117977-supplement-Supplementary_Data2.xlsx-6235_preselected_GeneSets-Unnamed_264
Caption: run the final BubbleMap analysis, we used a total of 24 selected gene sets (**Supplementary Data 2**)

Genes (386): ABHD14B ABI3 ACAD10 ACADM ACE ADA ADARB2 ADCY7 ADD2 ADSS2 AGO1 AKR1C1 AKT1 ALOX5AP ANKRD53 ANXA7 ARAP2 ARAP3 ARHGEF4 ARMC6 ART1 ASIC5 ATP1B3 ATP2B2 ATP2C2 ATP5MG ATP5PB ATP6AP1 BNC2 BORCS8-MEF2B BPTF BRD2 CA2 CADPS CALM1 CAMK2A CBARP CBFA2T2 CCR7 CCRL2 CD1D CD52 CD68 CD79A CD8B CDC25C CDC34 CDH12 CDK9 CEBPG CEP95 CHFR CHMP1B CHMP4A CILK1 CITED2 CLCN3 CLCN5 CLIP3 CNKSR2 CNNM1 COASY COL5A3 COLEC10 CORO1B CPEB2 CPEB4 CPNE1 CPT1A CSNK1E CWH43 CX3CL1 CXCL10 CYB5R4 CYLD CYP4F11 CYP51A1 DACT2 DBI DBP DDX11 DEFB115 DHCR24 DHX32 DKK1 DNAJA2 DRGX DSG4 DTHD1 DUSP4 DUSP5 DVL2 EBF1 EGLN1 EIF4A3 ELANE ELK3 ELMO1 EN1 ENO1 ERG EXOG FAM110A FAM174B FASTK FBXO33 FEM1A FEZ2 FLT1 FOLR1 FOSB FOXA1 FOXN2 FRAT2 FRMD4A FRS2 FXYD2 GAA GABPB2 GAS1 GAS7 GATM GBP1 GBP2 GDPD2 GNG13 GNS GPATCH1 GPC6 GPNMB GPR135 GPRC5B GRHL3 GSPT1 GSTM2 GUCA1C HAX1 HECW2 HLA-DQA2 HMGB1 HNMT HOMER1 HOXA13 HRG HS6ST2 HYKK ICAM1 ICE1 ID1 ID4 IFNA2 IFT57 IGFBP3 IL10 IL1RAP IL22RA1 IL24 IL2RG IL4R IL7 INIP IRAK2 IRF8 ITGAV ITM2A JPH1 JUND KCNJ11 KITLG KLF6 LEFTY1 LETM1 LHX2 LHX3 LIPG LRRC69 LSM2 LTA4H LTBP1 LUC7L3 LVRN LY75 LY96 M6PR MAGEA2 MAML1 MAMSTR MAPK1 MAPK3 MAPKAP1 MAT2A MATR3 MBLAC2 MED13 MED6 MEIS2 METAP1D METTL5 MGMT MIS18A MLLT10 MMP10 MOAP1 MORN5 MUC13 MVB12B MYL11 MYL12A MYO18A MYO7A MYOD1 MYOM1 MYT1 NABP1 NAP1L1 NCAM1 NCS1 NDUFA2 NEDD4 NEDD4L NEFH NEK6 NF2 NFIB NFKBIL1 NKD2 NMI NMRK1 NNMT NPNT NR3C1 NREP NRG1 NUP107 NUP155 NUP85 OPTC OR2T35 OR5L2 OR8H2 OSBPL10 OSCP1 P2RX1 P2RX3 PABPC1 PALB2 PARK7 PARP16 PCDH9 PDCD10 PER3 PET100 PFKL PIK3R3 PIK3R4 PIK3R6 PLAC1 PLAC8 PNMA8A POFUT1 POLM PPARGC1A PPAT PPP1R12A PPP1R21 PRDM8 PRDX5 PRKG2 PSEN1 PTGER1 RAB43 RAC2 RAP2B RASA2 RDH11 RDH13 RENBP REP15 RGS14 RHBDF2 RIPK2 RIPOR2 RNASE10 RND3 RNF145 ROCK1 RPL18A RPL39 RPLP0 RPS20 RPS27L RPS6 RPS6KB1 RPTN RRAD RRM2 RSL1D1 RTL10 RTL3 RUNX1 SAC3D1 SCGB1A1 SCN2B SCO2 SDHD SEC24D SEH1L SELP SEMA4C SEMA6D SEMG2 SGCZ SGK3 SH2D1B SH3BGRL SHROOM3 SIPA1L2 SLC12A5 SLC22A6 SLC25A30 SLC6A11 SLC6A9 SLC7A11 SMC6 SMOC1 SMS SNAI1 SNRPB SNX8 SP7 SPCS3 SPTBN2 SQLE SRGAP2 SRP54 SRPX2 STAT2 STK11IP SULF1 SULF2 SUPT4H1 TADA3 TASP1 TBCEL TCAP TCF20 TCP11L2 TENM1 THEM4 THOC3 THUMPD1 THY1 TJP1 TMEM131L TMEM175 TMEM62 TMEM88 TMPRSS6 TNKS TP63 TRAT1 TRIB3 TRIM56 TSPYL5 UBB UBQLN4 UMOD VAMP7 VCAM1 VILL VIT VPREB1 VWF WFDC5 WNT7A XCL1 YBX1 ZAP70 ZBTB16 ZDHHC8 ZMYND19 ZNF226 ZNF473 ZNF608 ZNF771 ZWINT
Column: EMS117977-supplement-Supplementary_Data2.xlsx-6235_preselected_GeneSets-Unnamed_265
Caption: run the final BubbleMap analysis, we used a total of 24 selected gene sets (**Supplementary Data 2**)

Genes (383): ABCC4 ABLIM3 ABR ACSM6 ACTG1 ACTN4 ADAM17 ADAM9 ADARB2 ADAT2 ADCY7 ADGRG1 AFF3 AKIRIN2 ALX1 ANXA1 ANXA11 AQP6 ARAP3 ASMT ASTN1 ATF3 ATG14 ATP7A ATPAF1 ATXN3 BAD BEND4 BID BLM BPHL BTF3 BTN2A1 BUB1 CA13 CABP1 CBR3 CBX2 CCL3L1 CCN2 CD164 CD180 CD207 CDC27 CDC73 CEP76 CHFR CHMP2A CLCA2 CLDN1 CLIP1 CNOT7 CNR2 CNTN4 COL22A1 COQ10B COX15 CPLX2 CREB3L1 CREM CRYGB CTDSP2 CTHRC1 CTTNBP2NL CXADR CXCL2 CYB561A3 CYBA CYP11A1 CYP27A1 CYP7A1 DARS1 DCN DDA1 DES DIPK2B DLG1 DLG4 DNAJB11 DNAJB2 DNAJB4 DNAJB6 DNALI1 DYNC2LI1 EDC3 EDIL3 EEF1A2 EGLN3 EIF1AX EIF4EBP1 ELK1 EMC1 EN2 ENPEP EPHB3 ERCC6L ETNK1 EXPH5 F10 F2RL1 F3 FADD FADS2 FAM241A FANCL FBL FBP1 FGA FGF7 FKBP4 FOXA1 FOXP3 FRMPD4 FXYD3 FXYD5 GABARAPL1 GABBR1 GABRB3 GCA GDPD2 GEMIN6 GFER GLB1L GNAL GPC4 GRHL3 GRK5 GRPEL1 GSTM4 GUCA1B GUCA2B GUCD1 GUCY1A1 GYG2 H2BC11 HAO2 HCCS HEMK2 HEXIM1 HJV HMOX1 HOMEZ HSD17B4 HSPA5 HYAL2 ID3 ID4 IDH2 IGF2 IGF2R IGFBP5 IGSF21 IL12RB2 IL13RA1 IL2 IL24 IL5 IL6ST IMPDH2 IRF3 ITGA6 ITM2B JAG1 JAK2 JAK3 JPT1 KCNB2 KCNE5 KCNN3 KCTD15 KCTD7 KLHL41 KLHL5 KLKB1 LEPROTL1 LGALS9 LGMN LIMS2 LRATD2 LST1 LYL1 M6PR MAN2B1 MARCHF1 MCCD1 MCM6 MECOM MED1 MEX3B MFNG MFSD2A MGST2 MICU2 MITF MRPL22 MRPL35 MSX1 MYL6B MYO5A MYO5C NCALD NDUFA5 NDUFA7 NEK2 NF1 NFAM1 NFE2 NFIA NFKBIL1 NLRX1 NOC4L NPL NPNT NR4A3 NTAN1 NUP58 OLFML2B OMA1 OR2A25 OR2B11 OR4A47 OR5K1 OTX1 OVCH2 PACSIN2 PAM16 PDE1B PDE8A PDIA6 PECAM1 PEX11B PF4 PHLDA1 PIAS4 PIK3AP1 PITX2 PLA2G4C PLCD1 PLD2 PLEKHA5 PLK2 PLPP1 PLTP PNMA1 PNOC PNRC1 PODN POU4F2 PPARG PRDX1 PRELID1 PRL PRLR PRRX1 PSEN1 PSG9 PSMA7 PSMB4 PSMB9 PSMC2 PSME4 PTGDR2 PTGER2 PTN PTPN22 PTPN3 PURB PWWP2B PXYLP1 QSOX1 RAB11FIP4 RAB43 RAC1 RAD51D RBBP4 RGMA RIOK2 RNF111 RNF128 RNF145 RNF207 RNF41 RNF5 RPS24 RPS25 RTCA RUNX1T1 RYR1 S100A1 SATB1 SBDS SCN2B SCN4A SDF2L1 SDHAF2 SEC63 SENP2 SERPIND1 SERPINI1 SH2D3C SH2D6 SH3GL1 SKA2 SLAIN1 SLC12A4 SLC12A5 SLC17A6 SLC20A1 SLC25A3 SLC30A5 SLC35A5 SLC38A8 SLC46A1 SLC6A5 SMAD5 SMPD3 SNRPD1 SNRPF SNX27 SOD2 SOX13 SOX2 SP4 SPARC SPARCL1 SPPL2A SPTAN1 SRGN SSR3 ST14 SUMO1 SUSD1 TAC1 TAPBP TBC1D9 TCAF1 TEK TFG TGFBR2 TGIF1 TIMP3 TKT TLR10 TLR4 TMCC1 TMEM106A TMEM145 TMEM185A TMEM9B TNFAIP6 TNR TNRC6B TNXB TOGARAM2 TPM2 TPST2 TRIB1 TRIP6 TRMT1L TRPC4AP TSC22D4 TSLIG2 TUT1 TYROBP UCK2 UNC13A UNKL USP38 VDAC1 VPS28 VPS29 VWF WASHC3 WFS1 XPO1 YIPF4 ZAN ZBED4 ZCCHC9 ZDHHC6 ZEB1 ZNF827 ZPR1
Column: EMS117977-supplement-Supplementary_Data2.xlsx-6235_preselected_GeneSets-Unnamed_266
Caption: run the final BubbleMap analysis, we used a total of 24 selected gene sets (**Supplementary Data 2**)

Genes (368): AACS ABCG4 ACOT12 ADAM10 ADGRF5 ADORA3 AEBP1 AHI1 AIF1 AMPD2 ANKRD1 AOX1 APLN ARAF ARHGAP4 ARPP19 ASL ATG4A ATP2A3 ATP5MC1 ATP6V0A1 B2M BAALC BBC3 BCAP31 BCKDHB BCL3 BIN3 BLM BMAL2 BORCS6 BTBD8 C1QBP C1orf198 C3 C5AR2 CACNA1E CACNB4 CACNG5 CALU CAMK4 CAPZA2 CARF CARS1 CASQ2 CCDC186 CD99 CDC42EP3 CDC42EP4 CDK1 CDKN2A CELSR2 CEP192 CFAP126 CGAS CHRD CHRNG CIB1 CKAP4 CLCA4 CLCN1 CLEC11A CLNS1A CNN3 CNTNAP2 COL18A1 COL6A3 COL8A1 COL8A2 CPSF2 CRABP2 CRAT CREBZF CRH CRK CSTB CYB5B CYFIP1 DACH1 DBF4 DCTN4 DCX DEFB104B DEPDC7 DGKZ DIRAS2 DLG1 DLGAP1 DLST DMBT1 DMXL2 DNM1L DOCK2 DOCK8 DR1 DSN1 DST DTX1 DTYMK DUS2 DYNLT5 DYRK1A EDEM3 EGR1 EGR3 EGR4 EIF2S1 ELMOD1 ENPP2 ENTPD2 ENTPD6 EPB41 EPB41L2 EPO EPPK1 ESPN ETS2 ETV3 EXOC3L4 EYA1 F12 FAM3C FAM43A FASTK FBXL5 FCF1 FOXO1 G0S2 GALR3 GARIN5A GCG GGA1 GGH GMFG GNG11 GPC4 GPM6A GPR142 GPR3 GSTA4 H3C4 H4C1 HDAC9 HDX HEY1 HLA-DQA2 HMCN1 HMGN2 HNRNPA1L2 HSD17B2 HSP90B1 HSPA8 HSPB8 ID2 ID3 IFI6 IFIT1 IFNAR2 IFNGR2 IGFBP5 IL2RA IL33 IL5RA IL6R ILK INPP5K INSIG1 IRAK4 ITGAX KCND3 KCNJ2 KCNN3 KRAS KRT14 KRT2 KRT80 LDHD LGALS1 LHFPL3 LIN7B LMBR1L LRRN4CL LSM1 LTBP4 LTC4S LYN MAGT1 MANF MAP3K7 MAPK7 MATN2 MCCC1 ME1 MEPCE MET MLLT10 MMP11 MPPE1 MPZ MRFAP1L1 MRM2 MRPL13 MRPL21 MRPS2 MSI1 MYD88 MYH10 NAGLU NASP NCAM1 NCBP2 NCKAP1L NCR3 NDUFV2 NFIA NIPBL NLRP4 NODAL NPPC NRG2 NSUN3 NUP205 NUP98 OBSL1 OR5B3 OR5K2 ORC4 OSBPL10 P4HA2 PADI1 PAK1 PAM PARP12 PDCD5 PDE6H PF4V1 PGCKA1 PGLYRP2 PKIA PLA2G2A PLA2G4A PLD1 PLEK PLPP3 PODNL1 POLA2 POLR2H POMT1 PPID PPME1 PPP1R9B PPP2R1B PRAF2 PRDX3 PRG2 PRKX PRODH PRR13 PRR15 PSMA6 PTGER3 PTPN3 PTPN6 PURA PVRIG PWP1 RAB20 RAB5IF RAD51B RARRES2 RASGEF1B RELB RETREG1 RMDN2 RNF182 ROBO1 RORC S100A10 SAA1 SCN4B SCN5A SDHAF3 SEC13 SEC61B SELENOS SERPINB5 SERPINE2 SERPING1 SGCZ SGPL1 SH3BGRL2 SHH SLA2 SLC1A5 SLC1A6 SLC22A24 SLC25A53 SLC26A9 SMAD5 SMYD5 SNIP1 SNRPD1 SNRPD2 SP6 SPINK5 SPINT1 SRCAP SSNA1 STAT1 STK10 STK32A STXBP1 SWT1 TAC1 TAX1BP1 TBC1D5 TCIM TEAD1 TFEC TFF2 TGFA THAP12 THBS2 TIMM10 TLR4 TMEFF1 TMEM140 TMEM156 TMEM35A TMEM74B TNFRSF11A TNFSF18 TONSL TRIM25 TRIM31 TRIM37 TRIM41 TRIP6 TSPO TTLL7 TWIST1 TYRO3 U2AF1L4 UBE2S UBE4B UBP1 UBQLN1 UCHL3 UNC5B UNC93B1 USP2 UTP18 VEGFD VPS37A WASF2 WASF3 WASHC1 WDR72 XAB2 XRCC1 YPEL5 YWHAG ZBTB16 ZC2HC1A ZC3HAV1 ZNF14 ZNF446 ZNF614
Column: EMS117977-supplement-Supplementary_Data2.xlsx-6235_preselected_GeneSets-Unnamed_267
Caption: run the final BubbleMap analysis, we used a total of 24 selected gene sets (**Supplementary Data 2**)

Genes (364): ACKR3 ADAM17 ADAMTS17 ADAMTS2 ADGRG4 ADRB2 AICDA ALAD ANK3 ANXA5 ANXA7 APC ARL2 ARVCF ASS1 ATG9B ATP13A1 ATP6V0D1 B4GALT6 BBC3 BEX4 BIN3 BZW2 C1QBP C4BPB CAB39 CACNA2D3 CADPS2 CALB2 CALCB CAPN1 CAPZA1 CCL5 CCNG1 CD180 CD200 CD34 CD3D CD52 CD79A CDC27 CDC42EP3 CENPK CENPT CFTR CHAC1 CHMP3 CISH CLDN1 CLDN7 CLMB CLPB CLU CNPPD1 CNTN6 COL18A1 COL4A4 COX7B2 CREB5 CRMP1 CS CSTF3 CTSF CUEDC1 CXCL1 CXCL16 CYP1A1 CYP1A2 CYP26A1 DBP DCDC1 DCX DDX17 DEFB125 DENND5A DHTKD1 DLK1 DNAJB1 DNAJB2 DNAJC27 DOCK1 DSC2 DTX3 DUSP1 DYM EBF1 EFHC1 EFNB1 EGR3 ENTPD5 EPHA4 EPHB2 ESR1 EXOSC7 F13A1 F2RL1 FAM117A FAM20A FANCD2 FBL FLNC FLT4 FSCN1 FXYD3 GAB1 GAB2 GBP6 GCGR GCKR GLS GMNN GOT2 GPI GPR68 GPRC5B GPX1 GSK3B HELZ2 HLA-E HOXB9 HPGD HPR HS1BP3 ICAM3 ICE2 IDH3B IFIT3 IFNG IL36R IL6 IMPDH2 IRAK1 IRF4 ITCH ITGB1BP1 ITM2A ITPKB JAK1 JAKMIP3 JKAMP KALRN KCNH2 KCNS2 KDELR2 KDF1 KDM1A KIF26B KIFC1 KLHDC10 KLRK1 KPNA2 KRT15 KRT5 KRT79 LARP4B LCK LCP2 LENEP LGALS3BP LILRA1 LILRB1 LIMCH1 LIPG LMOD2 LRFN1 LRP11 LRRC14 MAL2 MAP6D1 MAPK11 MARCHF5 MATN2 MCUB MDK MGST1 MMD MNT MPI MRPL24 MRPL57 MRPL58 MRPS28 MSH6 MT2A MTHFD2L MYH10 NAE1 NCDN NCOA1 NCOA2 NCOR2 NDUFB2 NFATC2 NFIA NHERF1 NIPBL NMNAT2 NOS1 NR1D1 NR4A1 NRXN1 NRXN3 NXN OCRL OPRD1 OR10J1 OR9K2 OSBPL11 P4HB PADI4 PADI6 PAFAH1B3 PAGR1 PAX2 PCCB PCDH1 PCDH9 PCDHGA8 PCDHGB3 PDCD2 PDE4DIP PDGFA PFN1 PIK3CD PIN1 PKD2L1 PLA1A PLAU PLD3 PML PNN POLR2J PPIF PPP1CA PRELP PRIMA1 PRKAB2 PRKACA PRKAR1A PRKCA PRLR PRMT5 PRSS23 PSMB2 PSMB7 PSME4 PSTPIP1 PTGER4 PTGES RAB8B RAC3 RAET1L RANBP2 RAPGEF5 RASAL3 RBM39 RBPMS RER1 RFTN1 RGL1 RGS13 RIOX2 RNF122 RORC RPL28 RPL32 RSF1 RTL10 RTN1 S100A11 S100A2 SAMD9 SC5D SCN7A SCO1 SCO2 SEC14L5 SEMA4A SENP1 SERP1 SERTAD2 SHMT2 SKI SLC18A2 SLC1A2 SLC1A3 SLC25A10 SLC25A39 SLC26A6 SLC32A1 SLC35B1 SLC35B3 SLC43A2 SMAD3 SMCO4 SNRPD3 SNX1 SOCS5 SP3 SP6 SPN SPP1 SPPL2B SPRR1A SPTBN4 SRD5A1 SRRT SSB SSX2IP SSX4 ST6GALNAC1 STAT5B STC1 STING1 STK17B SULF1 SUN2 SYTL3 TBL1X TGFBI TGM3 THEM5 THPO TIMP1 TIPARP TIRAP TMEM151A TMEM184B TNFSF4 TOB1 TOR3A TP63 TPM1 TRIM31 TRIM8 TUBB3 UBALD1 UBE2E2 UBE2K UCHL1 UGCG UGP2 USH1G USP12 USP17L2 VCAM1 VEGFB VIPR1 VPS37B VRK1 VWA1 WBP4 WDFY3 WDR1 WDR77 WIPF2 WNT5A WWP2 YIPF5 ZBTB11 ZFPM1 ZKSCAN8 ZNF747 ZNF771
Column: EMS117977-supplement-Supplementary_Data2.xlsx-6235_preselected_GeneSets-Unnamed_268
Caption: run the final BubbleMap analysis, we used a total of 24 selected gene sets (**Supplementary Data 2**)

Genes (360): ABCC4 ABLIM1 ADAMTS18 ADPGK ADRA1D AKT1 ALDH3A2 ANXA2 APEX1 APLP2 ARHGAP6 ARHGEF2 ARID5B ARL6IP5 ARRDC1 ATG12 ATP13A1 ATP1A3 AVPI1 B3GNT2 BBS4 BCL11B BCL2A1 BMI1 C11orf87 C3 CACNA2D3 CALB1 CAMK2D CASP1 CCL2 CCN1 CD101 CD5 CDC20 CDC40 CDC50A CDK18 CDR2L CEACAM5 CEND1 CEP290 CHEK2 CHMP1B CHTOP CISD1 COL4A3 COLEC10 COX6A2 COXFA4L3 CREB1 CREB3L4 CSRNP1 CST8 CTNNA1 CXCL1 CYCS CYRIB DAAM1 DBN1 DCBLD1 DCUN1D2 DCUN1D4 DDX5 DDX6 DEFB110 DENND6B DEPTOR DGKD DHTKD1 DIP2C DMPK DOK4 DPYSL3 DRC7 DUSP2 DUSP5 DYNC1H1 DYNC1LI1 EBF1 ECHDC1 EDN1 EIF3M ELMO1 EMC7 EN2 ENG ENOX1 ENPP2 EPB41L2 EPHA3 EXOC2 EXOSC9 F13B F2 FAF1 FGFR2 FIGN FSTL3 FUS FYN GABBR1 GABRA3 GALM GAP43 GCK GEN1 GGA1 GJA1 GJB2 GNA12 GNAO1 GNPDA1 GOLGA6B GP1BA GPAT4 GPER1 GPR26 GPR3 GPRASP2 GRIA1 GSAP GSTO1 GTPBP1 H3C4 HILPDA HLA-DRB3 HMBOX1 HMGA1 HMGB4 HNF1B HOXA3 HRH1 HSD3B2 HSH2D HSPB1 HYOU1 ID4 IFNG IFNGR1 IGDCC4 IKBKG IKZF2 IL1A IL2RG ILK INHBA IRX5 IST1 ITGB1 ITSN1 KANK1 KCNG3 KIF1B KLF3 KLHL14 KNL1 KRAS KRT1 LBP LIFR LITAF LPCAT3 LRRN2 LTA MAF MAK MAOA MAPK9 MARVELD2 MATN3 MATR3 MED16 METTL5 MEX3B MFSD12 MIPEP MKI67 MKX MOXD1 MPO MRNIP MTOR MTSS1 MUC1 MYL6B MYO9A NALF2 NCBP2 NCOA3 NDUFS8 NETO1 NFAM1 NFIA NFRKB NIPA1 NMRAL1 NRCAM NTN1 NUDC NXN NXPH1 OMG OPRD1 OR10J1 OR4Q3 OSM OSR1 OTUD4 OXTR PAX6 PCLAF PDCD1LG2 PDCD5 PDGFRA PDK1 PGK2 PHACTR1 PHB2 PHF6 PIAS1 PID1 PIH1D1 PIWIL4 PKN2 PKP3 PLAGL2 PLEC PLN PLSCR1 POM121 POU3F3 PPIA PRDM1 PRDX6 PRG2 PRKAR1A PRKAR1B PRLR PRR5 PSMB6 PSMC3IP PSMC4 PTGFR PTPRT PTPRU RAB15 RAB3A RAB3D RAB8B RACGAP1 RASA4 RELL2 RFTN1 RIPK2 RMDN2 ROM1 RPL22 RPL32 RPS12 RPS27A RPS6 RRAS RTN3 RTN4RL1 RXRB RYK S100A12 S100A6 SACK1H SAMSN1 SBF2 SCN8A SDR42E1 SERPINA1 SETDB1 SH3D19 SHC4 SHOX2 SIRT1 SLC10A2 SLC16A7 SLC1A4 SLC25A11 SLC25A20 SLC5A2 SLC67A2 SLC68A1 SLC9B2 SLCO3A1 SLITRK6 SNRPE SP3 SP4 SPEG SPIRE1 SPTBN1 SRPX2 SRSF6 STIM1 STX12 TAGLN TAMALIN TARDBP TBL1Y TCERG1L TCL1A TGFBI TGFBRAP1 THEMIS2 TIGD1 TLR10 TLR5 TMA7 TMED2 TMEM120B TMEM252 TMEM67 TMEM88 TMPRSS3 TMT1A TNFRSF10B TNFRSF10D TOMM34 TOR1A TP53 TP53RK TPM1 TRABD TRAT1 TRIB1 TRIM22 TRIM28 TRIM39 TRIM9 TRPC4AP TSHZ2 TSLIG1 TSLP TSPAN32 TTYH3 U2AF1 UBA52 UBE2J1 UBL3 UBR5 UNC45A USP8 UTP18 UTS2R VAMP7 VEGFB VTN WDFY3 WFIKKN1 WLS WWC1 ZDHHC3 ZFP36 ZSCAN29
Column: EMS117977-supplement-Supplementary_Data2.xlsx-6235_preselected_GeneSets-Unnamed_269
Caption: run the final BubbleMap analysis, we used a total of 24 selected gene sets (**Supplementary Data 2**)

Genes (360): A1CF ABCC3 ABRA ACKR3 ACO1 ACOT9 ACTA2 ACVRL1 ADAM19 ADAMDEC1 ADAMTS13 ADD3 ADRM1 AKAP13 ALDH1A3 ALDH3B1 AMFR ANG ANXA6 AP2A2 AP2M1 APP ARHGEF3 ATM ATP2B2 ATP7A ATP7B AUNIP AZIN1 B9D2 BATF3 BAX BCL11A BCL2 BCL2L1 BCL3 BTF3 C1QTNF7 C8G C8orf44-SGK3 CAMK2D CANX CASP7 CASP8 CBX5 CCL3L3 CCND3 CCNF CCT2 CCT8 CD34 CD4 CDC25A CDC7 CDH2 CDK5 CEP63 CERS6 CFAP65 CGGBP1 CHAC1 CHMP1A CHST3 CHST4 CIAO2B CIDEB CNNM4 COL4A3 COP1 CORO1A CPA3 CST3 CSTF1 CTTNBP2NL CXCL3 DCSTAMP DDAH2 DDX3X DGAT1 DLG1 DNAJA3 DPEP2 DPH5 DRD3 DTX2 DUSP10 DUSP4 DZIP1 E2F3 EDNRB EFNB3 EPB41L5 EPHA2 EPHA3 EPPK1 ERO1B F2 FADS3 FAM149A FAM20B FARP1 FDX2 FHL2 FLG FLNA FMOD FOS FOSL1 FOXA1 FOXG1 FZD5 GGA2 GHRL GLDC GLO1 GLRB GM2A GOLPH3L GSX2 GTF3C1 HAPSTR1 HAS2 HDAC9 HIF1A HLA-DQB2 HMOX2 HOXA3 HSPB1 HTR6 ID1 IDO1 IER5 IFIH1 IFITM1 IFT122 IL11RA IL17B IL23A IL27RA IMPA2 IP6K2 IPO4 IRAK3 IRF6 ITGB8 JMJD6 KCNC2 KCNJ2 KDM1A KDM6A KEL KLRG2 LARP4 LBR LIF LILRA6 LITAF LOXL1 LPP LRPPRC LRRN3 LSM5 LTBP4 LYPD6B LZTFL1 MAGED1 MAGOHB MAP1LC3B MAPRE3 MBD4 MEP1B MEX3B MIP MMP1 MMRN1 MRPL16 MSMB MT1X MTFR1 MUC1 MYBL1 NABP1 NDUFB4 NDUFC1 NEFL NEURL1B NFIA NIPBL NOA1 NONO NPTX2 NR1H3 NR4A3 NRF1 NTS NTSR1 NUP153 NUP155 OC90 OR4M1 OR8B8 OTUD4 P2RX4 PANK3 PARP1 PCCA PCDH20 PCDH8 PCLAF PDE6A PDGFRL PGD PHLDA3 PHOSPHO1 PIGA PIK3CA PKIB PKP4 PLA2G2E PLA2R1 PLSCR1 PMEPA1 PML POLD4 POMT1 PPARG PPIF PPM1G PPP2R1A PPP2R2A PPP3CC PRDM1 PRG3 PRKAG1 PRKAR2B PRKCB PSMB4 PTGER1 PTGIR PTMA PTN PVR R3HDML RAB1A RAB3C RAB5B RAB9A RAD51C RAG1 RALGDS RARB RASA3 RBM47 RBP1 RHBDL1 RHOT2 RINL RNF121 RNFT1 ROGDI RPL13A RPS6KA5 RS1 RSPO1 RUSC1 RXRG S100A13 SAC3D1 SCAND1 SCARA3 SCN7A SDCBP SEC11A SEC24B SEH1L SELENOI SERPINA4 SFRP5 SFTPD SHROOM4 SIRT4 SLC11A1 SLC12A5 SLC20A1 SLC22A12 SLC36A1 SLC37A3 SLC39A13 SLC39A8 SLC60A2 SLC66A3 SLC6A18 SLC6A7 SLC9A6 SLIT2 SMARCA4 SMIM14 SMYD3 SNRPB2 SNRPF SNU13 SNX5 SOD1 SOX11 SP6 SPOCK2 SPPL3 SPTAN1 SQSTM1 SRSF2 ST14 STARD7 STXBP3 SYF2 SYT1 TAX1BP1 TH TICAM2 TLR4 TLR5 TMED10 TMEM108 TMEM151A TMEM225 TMOD1 TMPO TNF TNFRSF21 TNFRSF25 TRAPPC10 TRERF1 TRIB3 TRPC4 TRPM7 TRPV2 TSC1 TSC22D2 TSPY1 TUFM TULP4 TUSC3 TXK TYMS UBALD1 UBAP1 UCKL1 VAMP3 VDR VNN2 VPS37D WIPF1 WNT4 WTAP WWTR1 XKRX ZC3H11A ZFYVE26 ZNF678 ZNF746 ZNRF2
Column: EMS117977-supplement-Supplementary_Data2.xlsx-6235_preselected_GeneSets-Unnamed_270
Caption: run the final BubbleMap analysis, we used a total of 24 selected gene sets (**Supplementary Data 2**)

Genes (354): ABCA7 ABCB6 ABLIM1 ABRAXAS2 ACOT7 ACTL6A ADAM22 ADCY7 ADGRG1 ADORA1 ADRB2 AHCY AKAP6 ALKBH8 ANKZF1 AOAH AOX1 AP1S3 APOBEC3D ARL4D ARSA ATF3 ATP5IF1 ATP6V1F ATXN1 AXL B2M BAX BCHE BCL11B BCL6 BCL7A BDH2 BMP3 BMX BOK BRAF BUB1B C11orf24 C11orf87 C19orf73 C3AR1 CACNB2 CALHM3 CAPZB CASP7 CASQ2 CBLB CCL21 CCL28 CCNT2 CCR2 CD180 CD38 CD47 CDH1 CDK1 CDKN2A CEP70 CEP95 CERT1 CFAP410 CLEC6A CLSTN2 CNKSR2 COL13A1 COL27A1 COL9A1 CPN2 CRACR2B CRAT CREBBP CRK CRYM CSF1 CST3 CXXC5 CYP17A1 CYP2A7 DCPH1 DEFB121 DHFR DIP2A DMBT1 DMD DNAJC4 DNAJC9 DPP7 DPYD DPYSL3 DRD3 DSE DUSP8 DYNC1LI1 E2F3 EHF EIF5 EMP1 ENO2 ENOX1 ENPP1 EOMES ERG EXOSC5 EYA1 F7 FBXL7 FLOT1 FMR1 FOLR2 FOSL1 FOXC1 FOXRED1 FRMD4A FTL FURIN FYN GABBR2 GABRG2 GART GBP6 GDF15 GDNF GFRA4 GGT7 GJC1 GKN1 GNAO1 GNE GPD2 GPR143 GPR27 GPR37 GPRASP3 GSTA2 GSTA4 GTF3C2 HCRT HFE HIC2 HIPK1 HIRA HK1 HMGA1 HMGB1 HMMR HOPX HOXC6 HSP90B1 IAPP IFI30 IFI35 IGF2BP3 IKBKB IL10 IL12A IL9R ILRUN IMP4 INTS1 INTS7 IRX1 ITGB3 ITGB5 KAZALD1 KBTBD12 KCNH6 KCTD13 KHDC4 KIF4A KLK7 KNG1 KPNA4 KPNA6 L3MBTL2 LAMB2 LAMP1 LAYN LCK LEPR LPCAT1 LRP8 LRRC25 LRRFIP1 LSP1 LTC4S LTF MAF MAP1A MAP3K8 MCHR1 MED22 MIF4GD MRPS12 MRPS17 MRPS18A MRPS18C MTPN MYH4 MYL9 MYT1 NAA25 NCK2 NCOR2 NDNF NFIL3 NFKBIL1 NFKBIZ NKAP NPEPPS NRG1 NUP88 OGT OLFML2A OMD OR10A3 OR4C15 OR8J1 ORMDL1 OSBPL9 OSM PACSIN3 PAG1 PCLAF PEX11A PHF6 PI15 PIAS3 PIAS4 PIK3CB PIK3CD PITPNA PLA2G4A PLAC8 PLOD3 PLPP3 PMAIP1 POP1 PPP2R2A PRC1 PRDM9 PRG4 PRXL2A PSG2 PSMD5 PSMD9 PSME1 PTH PTK6 RAB10 RAB7A RAP1B RASSF4 RBM39 RBX1 RCC1 RGS7BP RHOB RHOBTB3 RIMS2 RNF170 RPH3A RPL27 RPP40 RPS27A RPS7 RSL24D1 RSU1 RXRA S100A14 SCFD2 SCN4B SELENOH SERINC1 SERPINB13 SERPINB5 SGMS1 SH2D1A SHISA3 SHISAL2B SIAH3 SLC16A3 SLC17A2 SLC24A3 SLC25A13 SLC6A11 SLC7A5 SNRPC SNRPG SOX2 SP6 SPEG SPHK1 SPOCK2 SPTAN1 SPTBN1 SQOR SREBF2 SSBP3 SSBP4 SSTR2 STARD6 STC2 STS STXBP4 SULF2 SYK SYT2 SYT4 TAPT1 TBK1 TCF7 TCF7L2 TGFBI TGFBR3 TIMM17B TLR2 TLR3 TMEM125 TMOD2 TNFRSF21 TNFSF10 TPM1 TRIM45 TRIM62 TRPC4AP TRPV4 TSC22D1 TSHZ3 TSPAN6 TSPYL4 TUBB6 TUSC2 TXNDC8 TYK2 UBE2L6 UBE4A UBQLN4 UBXN1 UHMK1 USP9X UTP3 VASP VAV2 VPS41 WNT6 XPNPEP1 YPEL5 ZFP91 ZFY ZIC1 ZNF219 ZNF326 ZNHIT1
Column: EMS117977-supplement-Supplementary_Data2.xlsx-6235_preselected_GeneSets-Unnamed_271
Caption: run the final BubbleMap analysis, we used a total of 24 selected gene sets (**Supplementary Data 2**)

Genes (346): ABCA7 ACP3 ACTB ACTR8 ADAM17 ADCK1 ADCY1 ADD3 ADGRG6 ADORA2B ADRB2 AGT AKAP17A ALX3 ANG AOPEP APLP2 ARAP3 ARHGAP1 ARID2 ARPC2 ATG5 ATP2B2 ATP5MC1 B9D2 BCAN BCKDHA BCL2 BCL3 BHLHE40 BIN1 BIRC3 BIRC5 BLMH BLVRA BMPR1B BPTF BTG1 BUB1 C5AR2 CABLES1 CACNG1 CAP2 CAPZA1 CARF CARMIL2 CAV1 CAVIN3 CCDC66 CCL21 CCL22 CCL26 CCL8 CCR2 CD180 CD302 CD74 CEBPB CENPI CHRNA4 CHRNA7 CLVS1 CNN3 CNOT12 COBLL1 COL1A1 COMT COX20 CPD CPEB2 CPT2 CRAT CRYZL1 CSF2RB CSF3 CTNND2 CXADR CXCL10 CXCL14 CYFIP2 CYTIP DALRD3 DBN1 DDX39B DHCR7 DHRS11 DIMT1 DLG3 DNAJC16 DPY30 DPYD DPYSL2 DSTN EBF1 EEF2K EFNB2 EGR3 EIF2B2 EML4 EMX2 ERFE ESPL1 ESR1 F13A1 F9 FAM135B FAM91A1 FASTKD1 FERMT2 FNDC3A FOXE1 FOXM1 GAP43 GBP3 GCLM GNA15 GNS GPM6B GPR158 GPX3 GRINA GTF3C1 HILPDA HLA-DRB1 HNRNPA1 HNRNPH2 HSP90B1 ID3 IFIT1 IFNA14 IGF1 IGLL5 IL1RN IL23R IL6 ILDR1 INVS IP6K1 IRF4 ITGA2B KBTBD11 KCNB2 KEAP1 KIF17 KIFAP3 KIR3DL1 KLF10 KLF13 KLRC4-KLRK1 KRTCAP2 KYNU LAMB3 LCN2 LIMD2 LIPG LPCAT3 LRP4 LTA4H MARCHF5 MED13L MFN1 MICALL1 MICB MICU2 MLLT6 MRPS18B MTHFD2 MXD1 MXD3 MYLK NAF1 NARF NDNF NDP NDST1 NDUFA8 NDUFB5 NDUFS7 NEK7 NEXMIF NEXN NFATC3 NFIA NFIB NFKBIB NOA1 NOD1 NOTCH1 NPB NPRL2 NPY NR2F2 NRG1 NUDCD1 OAZ2 OCA2 OPN1MW OR2B3 OR5L1 OR9A4 PAPPA PCSK2 PDE4A PDE4D PGBD5 PHYH PI15 PIH1D1 PIK3CG PLA2G12A PLA2G6 PLXNB3 PPAN PPFIA4 PPP1R9B PRDM1 PRELID1 PSMB10 PSTPIP1 PTGES PTHLH PTPN22 PTX3 PURB PYCARD RAB31 RAB33B RABGAP1L RAMP3 RASSF1 RBPMS RHOB RIPK1 RND2 RNF103 RNF182 RNF6 RNF8 RPL39 RPS6KA5 RPUSD4 S100A13 S100A16 S100A4 SARAF SARDH SCLT1 SCN8A SCRN2 SDC3 SERPINA3 SERPINB3 SETDB2 SFTPB SH3BGRL3 SHC1 SKIL SLC13A4 SLC17A2 SLC25A30 SLC30A5 SLC51A SLC5A3 SLC71A1 SLC8A1 SLC8B1 SLCO1B3 SLFN12 SMC4 SMPD3 SNCB SNCG SNRPD1 SOCS3 SOX9 SPINK5 SPOCK1 SPTBN4 SRC SRCIN1 SRD5A1 SRPK1 SRSF2 SSBP3 STT3A STX16 SUMF1 SUPV3L1 SVEP1 SYAP1 TAC4 TARDBP TAX1BP1 TBL1X TCIM TENT5B TET3 TFEC TGFB1 TGFB2 THBS2 THBS4 TIMM17A TMBIM4 TMCC1 TMEM178A TMEM184B TMEM38B TMEM47 TNFRSF10B TNFSF11 TNFSF9 TNIP1 TOMM40 TP53INP2 TPD52 TPP2 TRAK2 TRIM13 TRIM16 TRIP4 TSGA10 TSPAN1 TXK UBA2 UBE2Z UBTF UGT8 UROS USP13 UVRAG VCPIP1 VEGFA VNN1 VPS33A VPS35 WDR1 WIPI2 XCL1 ZBTB38 ZFC3H1 ZFP36L1 ZFPM2 ZHX2 ZNF512B ZNF704
Column: EMS117977-supplement-Supplementary_Data2.xlsx-6235_preselected_GeneSets-Unnamed_272
Caption: run the final BubbleMap analysis, we used a total of 24 selected gene sets (**Supplementary Data 2**)

Paper: PMC7610367 (part 13 of 42)
